Source: Rummagene, which extracts columns of genes from supplementary tables. Genes are given as human symbols even where the study used another organism, and not in the table's order.

Genes (6): RPS18, RPS19, RPS20, RPS21, RPS24, RPS5
Column: 12866_2023_Article_2755.nxml--SITE_ID
Caption: Eastern Ontario, Canada. The basin has a catchment area of approximately 3900 km2 (Fig. **1**)  Sample site descriptions. Land uses defined for 200 m radius around each sample siteS5S6S10S18S19S20S21S253S24

Paper: PMC9990217
